Gene lists read by software from the paper's tables and supplementary files (Rummagene). Names were converted to human gene symbols, whatever the organism studied; row order is not kept.

Genes (8): KRAS, RET, MET, ALK, ROS1, BRAF, ERBB2, EGFR
Column: or-18-1445826.nxml-TABLE_2-Biomarker; or-18-1445826.nxml-TABLE_3-Biomarker

Paper: PMC11743711
